Paper: PMC10757123
Source: Rummagene, which extracts columns of genes from supplementary tables. Genes are given as human symbols even where the study used another organism, and not in the table's order.

Column: CAM4-12-22354.nxml--Subtype
Caption: the relationship between TTC7B and tumor immune infiltrating cells in HNSCC, we employed TIMER **2**  Correlation analysis between TTC7B and immune cell marker gene in GEPIA2, TCGA, and TIMER2.0rhoTfhCXCR5ICOSTh1CCR5IL12RB1Th2CCR8HAVCR1Th17IL23RCCR6TregNT5EIL7RM1CD80CD86NOS2TLR2TLR4M2MSR1MRC1CD209Plasmacytoid DCNRP1IL3RAMyeloid cDC1Myeloid cDC2ITGAMITGAXMo‐DCCD1cPre‐DCNon‐classical monocyteFCGR3ASECISBP2LLangerhans cellCD207CDH1
Genes (26): FCGR3A CD207 IL7R CCR5 ITGAM CD86 CDH1 TLR4 CD80 TLR2 CD209 IL12RB1 MRC1 NOS2 MSR1 SECISBP2L CCR6 ITGAX NRP1 NT5E CXCR5 IL23R ICOS IL3RA CCR8 HAVCR1
